Source: Rummagene, which extracts columns of genes from supplementary tables. Genes are given as human symbols even where the study used another organism, and not in the table's order.

Genes (5): CXCL10, CCL2, IL6, CXCL1, IL10
Column: pr1c00259_si_002.xlsx-Table_S5_CorrAmongCytokines-Unnamed_1
Caption: pr1c00259_si_002.xlsx

Paper: PMC8256414
